Paper: PMC12529496
Source: Rummagene, which extracts columns of genes from supplementary tables. Genes are given as human symbols even where the study used another organism, and not in the table's order.

Column: mmc5.pdf-8-Unnamed_6
Genes (7): GZMM GNLY ZNF683 GZMH TGFB1 IL7R CXCR4

Column: mmc5.pdf-14-Unnamed_12
Genes (6): CD8B PDCD1 LAG3 TIGIT HAVCR2 CD3D

Column: mmc5.pdf-15-Unnamed_2
Genes (7): TIGIT CTLA4 CD8B LAG3 CD3D PDCD1 HAVCR2

Column: mmc5.pdf-19-Unnamed_1
Genes (5): CCNE1 KMT2B ROCK1 SENP5 CCNA2
